Paper: PMC8065112
Source: Rummagene, which extracts columns of genes from supplementary tables. Genes are given as human symbols even where the study used another organism, and not in the table's order.

Column: 41467_2021_22605_MOESM4_ESM.xlsx-SNVs_Indels-Hugo_Symbol
Caption: Between 2**1**  Supplementary Data 1
Genes (70): AKT1, ALK, APC, AR, ARAF, ARID1A, ATM, BRAF, BRCA1, BRCA2, CCND1, CCND2, CCNE1, CDH1, CDK12, CDK4, CDK6, CDKN2A, CTNNB1, DDR2, EGFR, ERBB2, ESR1, EZH2, FBXW7, FGFR1, FGFR2, FGFR3, GATA3, GNA11, GNAS, HNF1A, HRAS, IDH1, IDH2, JAK2, KIT, KRAS, MAP2K1, MAP2K2, MAPK1, MAPK3, MET, MLH1, MPL, MTOR, MYC, NF1, NFE2L2, NOTCH1, NRAS, NTRK1, NTRK3, PDGFRA, PIK3CA, PTEN, PTPN11, RAF1, RB1, RET, RHOA, RIT1, ROS1, SMAD4, SMO, STK11, TERT, TP53, TSC1, VHL

Column: 41467_2021_22605_MOESM4_ESM.xlsx-CNVs-Gene
Caption: Between 2**1**  Supplementary Data 1
Genes (19): AR, BRAF, CCND1, CCND2, CCNE1, CDK4, CDK6, EGFR, ERBB2, ESR1, FGFR1, FGFR2, KIT, KRAS, MET, MYC, PDGFRA, PIK3CA, RAF1
